Paper: PMC4180266
Source: Rummagene, which extracts columns of genes from supplementary tables. Genes are given as human symbols even where the study used another organism, and not in the table's order.

Column: pone.0108046.s003.xls-Tissue-Unnamed_1
Caption: and the key associated transcription factors in respectively serum and tissue are shown in **Table S3**  Serum and tissue transcriptional regulation network list. The column ‘GO processes’ states the different biological processes associated with the network. The total number of objects in the network is indicated in the ‘Total nodes’ column. The p-values represent the probability of intersection between the experimental signature and the prebuilt content in MetaCore. The column ‘zScore’ gives the level of saturation of the networks taking into account the size of the database, the number of objects in the subnetwork and the number of objects in the signature used to construct the network. The higher the z-score the more saturated a subnetwork is. The transcriptional regulation networks are ranked according to p-value.(XLS)  Click here for additional data file
Genes (11): JUN ETS1 SP3 E2F1 CREB1 HSF1 MYC ZNF143 HIF1A SP1 YY1

Column: pone.0108046.s001.xls-Serum_filtered-Unnamed_5
Caption: ProteomeXchange and their corresponding sample annotation can be found in the supporting information section (**Table S1**)  List of proteins identified in serum and tissue of ovarian cancer vs. benign patients. List of file names as reported in ProteomeXchange with the corresponding sample annotation in worksheet named ‘Filenames’. List of all the measured samples with a complete list of protein identifications in worksheet named ‘Raw data’ together with separate worksheets containing the filtered data named ‘Serum (filtered)’ and ‘Tissue (filtered)’. Detailed information on the annotation of the proteins and the outcome of the differential expression analysis is provided.(XLS)  Click here for additional data file
Genes (61): APOA2 SERPINC1 AZGP1 AFM C5 AGT CLU HBB A1BG C4A HBA1 C4BPA ITIH2 ORM2 APOC3 PZP ALB APOH CFH SERPINA1 KNG1 GSN HP SERPING1 SERPIND1 APOC1 ITIH4 TF GC APOA4 ORM1 PLG VTN F2 A2M PON1 HPR C4B SERPINA3 ITIH1 HRG FN1 APOE CFB CP C1QC AMBP C9 C3 LRG1 C6 PPBP PF4 C1S APC2 PGLYRP2 CLPB AHSG APCS APOA1 HPX

Column: pone.0108046.s001.xls-Tissue_filtered-Unnamed_5
Genes (203): RPS19 HBB RPS4X SLC25A6 GSN HNRNPD CANX RPL11 KRT7 IDH2 POTEE RPS20 ACTBL2 PHB1 RAN CLIC1 SERPINA1 TXN PPIA H2BC3 RPLP1 ANXA1 YWHAH KRT8 VIM HSPA5 NME2 PRPH YWHAG PPIB KRT17 HADH YWHAZ HSPE1 VDAC3 RPL18 RPS8 TUBA1A RPS3 RPS16 HBA1 HSPA1L KRT2 LDHA LUM HSP90AA1 NUCLEOLIN ANXA2 RPL30 DCN PTMA CAP1 PRDX6 MDH2 RPN1 PARK7 PRDX1 RPS2 COL1A1 MDH1 ACTB TUBA1B ACTN4 PRDX3 SLC25A3 TAGLN2 IMMT ANXA4 MSN PRDX2 RPSA LDHB FGG LMNB2 HNRNPA2B1 GAPDH EEF1G RPL29 COL6A3 UBA52 TUBB4B PGK1 KRT14 EEF1A1 PRELP P4HB HNRNPK H3-4 HNRNPU COL14A1 KRT19 HNRNPA1 ENO1 HSPA8 HBD CAPS TUBB NPM1 RPS9 C3 H1-2 VDAC2 COL6A2 SERPINH1 COL6A1 VCP KRT10 ATP5F1A ORM1 IDH1 RPLP2 H2AC12 KRT15 ANP32A PDIA3 MACROH2A1 TKT DPYSL3 SFN HSP90AB1 KRT1 RPS13 RPL12 RPLP0 SET TPI1 RPL7A PGAM1 ATP5F1B YWHAB HP RPS14 SERPINA3 HSPA1A PEBP1 PHB2 LMNA TUFM COL1A2 H2AZ2 H1-5 HSP90B1 OGN KRT18 EEF2 LMNB1 H4C16 KRT16 ATP5PO HSPA9 RPS5 RPL4 CFL1 YWHAE RAB10 XRCC5 MAP4 ANXA5 MYL6 PRDX5 LGALS3BP YWHAQ PCBP1 KRT20 RPN2 CLU ALB PKM TPM4 EIF4A1 KRT77 RPS3A COX5A MYL12A DES GPI CALM1 VDAC1 KRT79 RPL7 PFN1 GANAB HSPB1 ACTN1 KRT5 GSTP1 KRT76 VCL SLC25A5 APOA1 ALDOA AIFM1 TPM3 CALR PRKCSH KRT75 RPL27A PDIA6 MYH9 UBA1 HSPD1 SOD2 TF
